Paper: PMC6860456
Source: Rummagene, which extracts columns of genes from supplementary tables. Genes are given as human symbols even where the study used another organism, and not in the table's order.

Column: pcbi.1007343.s014.csv--target
Caption: action and target type, and the cell lines were grouped by the four subtypes (**S5 Table**)  Drug response of subtypes grouped by drug target.(CSV)  Click here for additional data file
Genes (80): KIT HDAC6 FLT1 AR STAT3 PIK3CD BRD4 MGLL PRRT2 BRD2 VEGFA HDAC2 CHEK1 HMGCR BRAF HDAC1 CYP17A1 BCL2L1 ATR PSMB5 EGFR XPO1 RET HIF1A ATM PRKDC AXL CHEK2 HSP90AA1 AURKA DNMT1 PSENEN DRD2 AURKB BCR BRD3 TYMS HDAC9 PDK1 SMO PSEN1 MAP2K7 IDH1 BIRC5 AKT1 SRC RAF1 FLT4 NR2E3 KIF11 MDM2 PLK1 CSF1R MTOR DHFR ALK HDAC3 PDGFRB MET BCL2 PIK3CA SYK AURKC PIK3CB JAK1 ABL1 FAAH KDR MT-CO2 AHR FLT3 MAPK8 TP53 IGF1R MAPK3 JAK2 EPHA2 ERBB2 HDAC8 PIK3CG
